Paper: PMC4351585
Source: Rummagene, which extracts columns of genes from supplementary tables. Genes are given as human symbols even where the study used another organism, and not in the table's order.

Column: ncomms7326-s3.xlsx-distal_SNP-CpG_associations-Unnamed_8
Caption: Supplementary Dataset 2List of significant distal (trans) SNP-CpG associations, cis- and transeQTLs. Tab 1 shows distal SNP-CpG pairs significant at FDR<5%, their positions, the the proportion of methylation variance explained by the SNP, the mean methylation values stratified by genotype and genome annotations; Tab 2 shows association between SNPs and expression of genes in cis in CD4 and CD8 cells; Tab 3 shows association between SNP and expression of genes in trans in CD4 and CD8 cells
Genes (1027): ELF2 TBC1D13 NEURL3 MTCL3 MPL PTPRN2 RPP25 TMEM86A SND1 MAP2K1 SLC45A1 LSM14A NBEAL2 LRG1 TGFBRAP1 MAST1 NPFF TRMT61B FZD1 SRP9 ARF1 RHEBL1 COL11A2 OPCML ATAD3A LASP1 GPC2 LSM2 YTHDF2 GPX3 GOLGA6L6 CYP1A1 PACSIN3 SNCAIP ERBB4 TTBK1 SH3RF2 SEMA3B ANXA4 FRAT1 NRP1 BHLHA15 IFI30 STK35 C11orf24 ABCF2 RBFOX3 TP53I11 FBXO22 ODAD2 ZNF697 VCL KCNJ10 AGPAT2 DCUN1D1 DPP6 MRPS34 SYDE1 TUBA1B RASSF8 ZNF483 MSRA CTXN1 TENM2 YBX1 OTUD7B CBS PHKB CDK13 MAP3K14 SVIL CCDC136 SNAI2 FAM120B TSPEAR ENPEP KLHDC2 ZNF836 DIP2C GIPC2 PCDH15 TBCC LRRFIP1 NEGR1 SLC25A17 GAD2 AGPAT3 ATG12 SLC35F3 ATG4D HDAC4 DYNLT1 MSX1 VNN2 TNXB TRNT1 CASP7 SCHIP1 TXNDC12 ADAMTSL5 ELMOD2 AHCY UNC79 PRDM16 PFDN1 DPP4 PRRT3 SYNE1 SMARCAL1 KRTAP9-9 VPS13D FAM184A VPS37C RBSN SOX30 DOCK4 SUZ12 MRPS18A EPHX1 ROR2 RERE ATG7 TM7SF2 TBX19 ZNHIT3 C12orf75 ST3GAL1 WBP11 CFAP97D1 SORL1 MAEA TLR5 C6orf136 CLSTN2 KCNK4 PPP2R5C RCBTB1 PCDH9 ROR1 TMEM41A SERINC5 CDC42BPG ZFTA NEDD4L SP2 LAMB4 ING5 BOP1 SMAD6 ADAP1 NOC2L PTPRU RPTOR FUOM H4C8 ERCC6 DENND2B GALNTL6 SNTB1 PHF13 SLC35A3 FAM111A LOC728392 REV3L CEP104 ZNF821 ANO8 CSNK1G3 ERO1A RCOR1 PKN1 NXPH4 NEURL4 PPRC1 CORIN TSPAN31 TMEM242 LMAN2 SH3PXD2A RYR1 ANXA7 CCDC102A KRT17 ASH1L RAB1B DGAT1 PDCD6 ASPSCR1 SFXN4 CD300LB DMXL1 STING1 LYPD5 PIM1 CIMAP1D EMILIN3 DOCK3 RASD1 THY1 TARBP1 ABTB1 PGLYRP2 FIBCD1 FMNL2 ZNF841 ATP8B3 CAMTA1 EPC1 EFCC1 BCAS4 BIN3 NHSL1 PSMB3 IRX2 PMPCB AFF4 SBK2 KDM2B SYTL3 HEATR1 PUF60 ELAVL3 PRDX6 NABP2 RXRA SCAP SLC30A4 KLF1 FBXO44 ZNF814 PTCH2 TAAR6 CD40 GPR150 AHRR MPPE1 GOLGA4 KSR2 THAP12 SLC22A15 KCNH3 MIF4GD KANK4 LDHD SLC6A15 DYNC2H1 FTL BACH1 GABRG3 THBS1 SLC35D1 MEGF8 CHN1 STEAP1 ARMC10 ZNF764 CSNK1D FRS3 NOM1 USP46 SHISA3 UBE2G2 EIF4B TPM4 HIC1 BLCAP PIGG SEMA4C ZNF154 DNAJC5 PGLS RPS6KA2 DGCR6 STK40 WDR27 ANKRD17 CARNS1 COX17 EBF1 ELOVL7 SERINC4 ESPN CAPSL MRPS16 MAPK8IP1 SYT1 RTKN2 ATP6V0D1 ANKRD9 CDC25B IQSEC1 SAXO4 BACE1 TTC7B STYXL1 MAD1L1 LRP4 LRRC4B SMURF2 MAT2B MED8 ADAMTS8 SMPD3 RNF19B ARID3A TDP1 NELFE HNRNPA1 PDCD5 USP32 LIN9 NDUFA3 PABPC3 LMX1B KIF26B MORF4L1 APOM MYPOP SLC29A4 ABHD3 SDAD1 FAM81B ANKRD33B FAM120AOS RND2 RNF34 ZNF74 CCDC68 ZNF268 KCNE1 ATP6V1C1 HLA-DOA FBRSL1 HSD17B7 RPS6KA4 GGA3 CAPN15 CDS1 VWA7 GPSM1 PIP5KL1 TONSL MAP2K2 SH3BP1 PLEKHH1 ZNF212 FIP1L1 GABBR1 CENPU ZNF43 AP1S1 MPI TNPO1 DGCR2 EMSY BUB1B ANKHD1 GLI4 DLEC1 FBXW8 KLF3 CRAMP1 PLCD1 PRSS3 MYO1F DDX59 SACM1L TRIO ELOA RNF141 SLC38A3 NXN CBX4 TMED4 ZNF444 SLC25A24 PDIA3 PRDM8 FBXO42 PRRG2 ZFPM1 AGO2 NOVA2 SLC19A1 CYTH3 JUN RPL36 BRMS1 TMED2 BRAT1 MON1B CPNE7 SGK3 ZNF512 SELENOI COBL ALPP CLIC6 F3 CAMKK1 MEF2A FBXO34 CNN2 GPATCH2L KISS1R CCDC110 CHFR EIF4G3 UBE2V2 LMCD1 PHF21A TMEM220 PRPF8 IGF1R HMGXB4 TRIM8 HNRNPF MYL11 NUP160 SNX14 MSI1 AAAS TTLL3 SIGIRR MOCS2 IRF2BPL TRIM35 RARB ERI3 CBX2 MTG1 NFIB TTC31 CDH3 ZSWIM6 RCOR2 UBR4 ZNF549 FLT3 NKTR FBXL4 RNASET2 BUD31 JOSD1 BRF2 MICOS10 SPG11 SLC35F5 NAXE EIF2AK2 PHLDA2 LYG1 TRPM4 TLX1 DDX41 ENPP1 PRKAB2 PRKCZ MAEL GRM8 CCDC14 TMEM39B TIRAP NIP7 UGT2B15 SOX18 RIC3 CFAP184 ZNF397 HOXB3 COPG1 MAPRE3 ACRBP SCARB1 PRKCQ PDE4C ADAMTS20 CFD ADGRB1 CALR TRMT10C TYRO3 PLCE1 STK17B KIF1A LMF1 ZNF285 STX1A PKD1 UBE2Q1 ZNF343 MEX3C MORN3 TCEA3 CLMB GPATCH3 SQOR LGALS9B SEMA3G PIERCE1 MDC1 CETP MAPK1 ACRV1 GPR157 NAMPT CAPN8 TLE6 CDH24 MMEL1 DGKI MIDN QPRT SIRT1 GDAP1L1 ZNF721 CLSTN1 EFHD2 CFAP46 CUX1 GRSF1 GEMIN5 STIM1 ACOX3 CHST1 OCEL1 EPN2 IRGC DYNLRB1 RAD54B KCNC3 STAT5B ZHX2 MAML2 DNASE2 CENPA NAA60 UVSSA CD47 FBXW4 ULK4 CACNA1E BRCA1 WIF1 LAMC2 YWHAQ TAGLN TXNIP NCAPH RNF125 USP42 SH3BP5 GSC2 ZDHHC23 PPIB SLAMF1 JAZF1 PABPC1 SH3GLB2 RBP7 CACNA2D2 PCNX2 ACSL1 KLHL17 DENND5A GUSB PDE4D MYO1C KCNK9 LAP3 EMC10 ZNF426 NEURL1 CBFA2T2 VSIG10 COL26A1 ARAP3 ZNF429 KMT2A PCBP3 TTLL7 DUOXA1 IL33R IQSEC3 PSMD8 IL4R SLC24A5 AHR SUDS3 DHCR24 FAM163A FAM131B CDK19 ZNF551 NRXN2 PC IRAK1BP1 RAI1 IRF2 WDR77 MT1E BAG2 SECTM1 TOM1L1 TRPM2 ZCCHC24 KCNH4 AGA PIK3CD ALG6 TDRKH HACE1 TMEM182 ANKRD30A DDX5 MACF1 CPAMD8 GIMAP8 ATG4C FHL2 RPUSD2 TBCD CLTCL1 ADM MRPL16 ZNF488 INPP5A NSMAF ABTB2 CDR2L PI4KB GMDS RBCK1 TSHZ1 BMP2K HOMER1 MEAK7 CDH5 TAF1A GPR4 DVL1 CDC20B SLC26A11 NCKAP5 RNF19A MRPL48 CCDC33 QTGAL KRABD5 SMIM29 NUP50 MYO10 GORASP2 MYBL1 DGCR6L IMPDH1 CD8B N4BP3 ANO10 MYH14 TCEA2 CCDC167 C3AR1 CKAP4 SYNE2 PDE4DIP BICRA GABARAP ARC PTPN4 BRI3 SFXN5 KRTAP4-12 PTPRG INTS6 SORCS2 ADCK2 NUCKS1 DDAH2 ALCAM UPF3A LMTK1 RASGEF1C CALCRL EXOSC4 LYRM4 DCAF5 ZNF395 LIN28A BRWD1 EYS BAIAP2 LHX4 CAPN1 ZNF367 DUSP1 GLRX3 GOLGA7B NF1 IPO13 RASGRP2 SHF FGF8 CDK4 UQCR10 IMPA2 SDHA SPMIP8 SRSF6 TRUB2 WDFY3 DGKD SRSF8 GYPC TMEM71 DSTYK GANAB SELE RNF39 DNAJC3 PSMD7 FICD FCGRT CX3CL1 MSLN ALPI TBX6 HUNK CFAP65 PLCG2 PHAX MGAT5B ETFA SARAF SLC25A15 ELK3 FGFR1 CD70 GDF7 UBL5 NCOR2 RUNX1 CEP170 ZNF664 IER3 SOX12 SCUBE2 TMEM74B ANKRD13B DLG1 ZDHHC18 C3orf70 SETD1A FOXJ1 PCGF1 H2BC9 CD81 WIPI2 UAP1 TTLL1 NOCT SLC39A11 WASHC2C THUMPD1 PLCD4 LZTS2 CATSPER4 MEIS2 ISY1 DPYSL2 MAPKAPK5 MESD GRID1 ARL2BP LENG8 TRIM28 OR13A1 ZBED8L RAP1A KLF2 PIP4K2A LPCAT1 HDAC2 GATAD2B ZSCAN25 PABPC1L IGHMBP2 EIF4EBP1 GALNT10 SNX1 PHRF1 PRPF40B COX7C YIPF2 PLLP CCRL2 JUND SHD PRDX1 CALU DCBLD2 SFSWAP ARHGEF11 RAC2 KLHL12 CCDC138 S100A4 TMEM230 ZMIZ1 PGCKA1 FAM117A DCTPP1 OSBPL7 CMTR2 CACNA1D SAMD11 SPHK1 SDK1 DCAF10 TRAF2 ANKRD11 RPS6KA1 CHUK HNRNPAB MS4A15 STK17A S100A5 LYPLAL1 HACL1 EPB41 OLFM2 FLRT2 CD63 RBM6 GUCY1A2 SLC6A9 VDAC2 LARP1B CCDC71 EML4 EGFL8 FAM20B ETS1 GPIHBP1 LRRC37A3 MPRIP APEH AURKA BANP GBX1 FRG1 ONECUT2 OBSL1 TMOD3 CCDC184 SESN3 MTMR3 LMAN1 DNAJC10 ZNF473 UNKL DUSP22 MAST4 SRRT EPHB1 MCL1 IKZF1 RTN4R SMIM14 WDR91 ZNF251 NFASC PCMTD1 LMO1 PURB REEP3 PPP1R9B PODNL1 EDF1 HOXB7 MMP28 GDPD1 BLK GPC1 TAF8 AGAP3 DHRS13 GOLPH3 NOC4L TWSG1 PAIP2B BEAN1 SMOC2 CSPG5 LEKR1 ASRGL1 OR8S1 PDZD8 MYCBP2 CCDC12 ZNF613 NDUFV1 MIOS ZBTB22 PTPRN PHIP ACOT13 IFT140 PLEKHA1 BAIAP2L1 VPS9D1 COIL C7orf25 CLPTM1 PHF21B HCN1 AKT1 TAS1R2 ALAS1 TTBK2 RPL11 SLC9C1 RUFY4 BRPF3 TENT4A STX18 HMGA1 TTK FOXP1 TOMM22 ZFP62 RUNX3 HLA-E PXT1 SLC1A4 HAAO MGMT SH2D5 SRCAP ME2 RTF1 SYT15 TXNRD1 USP2 MRNIP LYRM2 MRPS22 TEX2 GTF2H4 MCF2L PCGF3 GRINA WDR82 ADPRHL1 TMEM106C NOP53 RALGDS SLC25A20 FAM20C FBF1 LRATD2 BRSK2 GNA12 GALNT2 IGDCC3 ST8SIA2 RPS14 TANC1 GRM7 ZDHHC20 ARRDC2 ATAD3B FAM8A1 MED28 ADAM15 PLA2G6 PRDM6 FBXW10B TRIM71 HHAT ANO2 TWIST1 TRIM15 ABRAXAS1 NUBP1 SPTLC2 STARD3 EXT1 ZNF181 SRF RPL37 TRIM26 LATS2 LOXL3 SRPK2 PSPH BCL11A SYF2 SHANK1 ARID1B SRSF11 B3GAT1 GPALPP1 TMEM42 TMEM131L RBFA CCDC144A ATXN1 R3HCC1 DNMT3A EGLN2 CNOT6 APRT TBL3 MBOAT2 TPD52 DCK BST1 STAU1 TDG STON1 MICALL2 RUMY2 MYL2 KIF13A HRC RNF181

Column: ncomms7326-s3.xlsx-cis-eQTLs-Gene
Genes (1521): CST6 GNAT2 FKBP2 ATP6V0D1 TOB2 ACOT11 C16orf86 ANKRD36B PARD6G MARCHF4 CLBA1 TAF4 LCNL1 UQCC2 DLG5 IFT54 ZNF470 CNIH2 EIF4H KLKB1 CD300LD CHD1L MEI1 PCNP FLII RBM45 ZNF718 DRAP1 ERBB4 CTNS OR2Z1 RPP14 SURF4 TOP1MT FUT3 MEIG1 ZNF248 DIP2A TMEM80 PLEKHA5 FAHD1 VEGFB NAP1L1 APBB3 SIRAL1 DDX59 ATOH7 SLC12A2 PASK ZNF251 NAA40 MAT2A RNF181 ZNF562 TSHZ1 KNL1 TRIM13 PLEKHB1 EFCAB6 ZNF461 POTEF STIP1 DCUN1D2 TBC1D14 ZNF99 NDUFA6 EIF1AD KASH5 RNF32 ZNF256 PNPLA5 MOB2 NUDT22 SLC25A10 SHPK USP33 RPH3AL SEPTIN14 APBA2 RUFY3 TMPRSS6 PARPBP CHPF2 ERICH1 PLEKHA3 MAEA VAPB ZNF429 ZBTB32 SLC16A13 PAAF1 SNX29 CACNA1C ZNF155 HECW1 BANP PCBP3 CTBP1 CEP85 SULT4A1 SLC37A2 NFKBIZ CA2 POLRMT ZBED8L PTGIS SNTG2 ZNF331 JMJD7 CDK18 IMPG2 ZFAND2A HLTF CTDP1 RUVBL2 ZNF304 ZBTB1 FABP2 ANKHD1 CCDC158 GYG1 ZNF383 CEP43 NDUFB2 WFDC12 MTERF4 TARS3 TIMP2 ZNF333 EEF2KMT H2BC17 TCF25 PXK ZNF471 ZSCAN23 ZNF571 SCN4B CRELD2 MYORG CHST14 COMMD7 LGALS9B ZNF749 OR2D2 PMM1 CELSR1 METTL26 FASN ANO2 ENOX1 FHIT SIK2 MOV10L1 SLC26A5 EVPLL ZNF28 CCDC57 SOAT1 ZNF846 DPM3 SLC4A9 ALG10B SERTAD3 YJU2B ADNP ST8SIA4 CCDC32 LLGL1 SUGT1 IDI1 C1orf105 CHTF18 SH3BGRL3 CHFR ZNF75A ZNF276 PCDHA1 RECQL MYO1F EPB41 UPF3A MKI67 CEP72 XKR6 CCDC15 SPNS2 FKBP7 PPP2R1B AK5 AVL9 ERMARD NUP37 CYP4F2 NT5DC3 PHF5A SLC66A2 CPNE8 SLC34A1 ASXL3 TCIRG1 PDE5A INKA1 INTS4 ZNF736 RANBP3L DNAAF8 SLC25A21 RAB11FIP3 SLC45A4 WDR27 RNF123 LYRM4 PDGFRA IL7 KCTD5 ZNF665 TMEM120A NME3 ARL16 CHMP1A CD52 ORC6 ARHGEF38 OMA1 CCNC USP45 EDF1 ZNF439 CDCA4 ZNF502 EIF4EBP3 PARD6A YPEL3 ANGPT1 NAA60 ALKAL2 KBTBD3 PAX9 SLC35A4 EXTL1 TDRD1 ZNF561 THOC1 SMAD3 ZNF382 SKP2 ALG10 ZFTRAF1 FAM174A UNC93B1 KIRREL3 CLIC3 GLI4 KRT73 ANKS3 LRRC24 PLA2G6 CCNG1 ESRRB OSBPL5 SLC26A11 C8G NOX4 IGFBP7 HAGH ZFP1 ZNF420 ADAM12 DDX10 GPT2 ZNF763 LTA MAPK8 RADIL RFC2 STBD1 ZNF738 LRRC14B MUC1 MFAP2 BDH2 SLC25A24 PRDM16 ZNF117 FBXL17 ACAD11 ETV2 ZNF587 RGS3 CTF1 ERV3-1 FERMT3 DDX18 ADD1 SYNGAP1 PROSER3 SPTB SLC75A1 PHF10 STK32C SGTA CDK10 BANF1 FTCD MAMDC4 KIF26B SH3YL1 SMYD3 SPIRE2 SPRYD7 SLC71A2 WDR47 SERPINB6 CYC1 AASDHPPT NRCAM EIF2AK1 TMEM151A LRPAP1 UMODL1 ZNF235 GOLGA3 ZBTB11 PKIB ZNF37A RANGAP1 CDC16 ZNF197 KLRB1 OTUB1 PI4KA AGPAT3 AJM1 PLEC ZNF680 HDAC10 HSPB6 ZNF350 ZNF454 GARIN1B GPR146 ZNF565 PTDSS2 CD4 ZNF239 WWOX ADAP1 SNU13 CFH DEAF1 MLKL CHMP2A DGAT1 EIF5 ZMYND12 C8orf82 GUSB DLGAP2 CROCC TBX21 ZNF491 ZFP30 ZNF253 GNG7 ZBTB38 TBX6 BCL2A1 TMEM43 PHPT1 HSD3B7 BTC ZNF444 MUC4 PRR11 ZNF709 TNFRSF13B ZNF208 SECTM1 LRRN4 RSRC1 TACC2 IGFALS MIGA1 AACS TEAD4 ORAI3 DOK7 ZNF354B ATP9B NLRC5 PSPH APIP C8orf33 BACC1 PRDM11 WDR97 CAMK1 ZNF92 PIGC REXO4 MANBA ZNF737 COX10 PRPSAP2 CAND2 ZSCAN12 ZNF841 NCAPG2 GAL3ST3 ZNF418 HEMK2 CATSPER4 LMX1B GGPS1 COX11 TMEM63C MYOM2 TRPT1 PRKN BLVRB ZBTB9 LILRB3 TRIM46 DLL1 ATP6V1G2 TPRG1L HMOX2 ZNF570 BCL10 SLC19A1 EXD1 PPY CLCC1 TXNL4A ALMS1 HEY2 DCK LUC7L SNAP29 HMMR MFSD6 PYCR3 ANXA11 CRLF3 CYP2D6 PYY ZNF529 MST1R MEFV KIFC1 PLS1 NHSL3 ACTR1B B4GALNT4 ASAP2 PCMTD2 MED10 ZNF606 SLPI PHLDA1 IGF1 NRBP2 ZNF660 JAG2 TRMT2A HIPK4 ZNF708 ALOX12 GPR35 ABL2 GLG1 KCTD17 PER2 RNASEK ZNF16 SHCBP1 PINX1 C21orf58 CRAMP1 RANBP10 TLCD3B ADAM8 WRAP73 EEF1D ZBTB17 LRRC27 CPSF4 RBFA ZNF560 ZC3H7B PIK3C2B ZFR PRKCZ FMO5 TTC7B ALOX5AP TMPRSS9 GPBP1 ZNF492 SLC45A1 LOXL1 CHD9 SPSB3 TBCD ZNF655 RNH1 THSD4 FRMPD2 CNMD GRIK3 FUT6 TMEM200B LMTK1 KCTD13 C22orf15 CENPQ NUBP2 CLDN12 ZNF324B LRRFIP1 HLA-F NSA2 CYP2W1 HIRA HDIP1 CYP4F11 TOP3A RNF187 DDX39B ZNF445 KRTAP5-9 HSD11B2 PAXX ZNF362 POLE BCAR1 ZNF425 VKORC1L1 ZNF398 PCDHA9 RGS14 FBRSL1 JPH2 CATSPER1 SV2C AGAP1 ZKSCAN5 NPEPPS SLC6A16 BRD3 GSG1L PNPLA8 PRSS3 ZNF543 SLC25A1 CCDC186 PHETA2 MORN1 FXYD4 HHEX PGPEP1L TBKBP1 PTCD1 GNA11 SIX5 CCDC137 KRT74 PCDHA2 FNDC5 OSBP2 HPCA TADA3 ATPAF2 ZNF250 DNAJA3 ZNF548 COLEC11 FAM78A KCNQ1 STYXL1 AMIGO3 PXMP2 CA3 TEAD2 INCENP NOP14 RSPH6A CA1 UBE2M SPTBN5 TUBGCP6 FOXI1 CD37 KLC2 GPER1 C9orf43 BRD3OS CTNNA2 COMMD5 STEAP2 RIMKLA RARRES2 TMEM175 MYT1L ZNF790 GLYATL3 PRAG1 CYB5A STYK1 RPUSD4 NHLRC4 POLR2B DNMT3B NFKBIL1 DRG2 CLDN14 PRX MCC SOX7 OGG1 ZNF544 GRB2 KIF21B RNF144A ZNF263 ATP5MF CDH3 ABCF2 C1orf159 ZNF844 GPX6 NADK2 INTS1 RECQL4 BCR MATN4 KRTAP5-1 CFAP46 FBXW5 ABHD6 PDIA6 SLX9 PSMB1 MIEF2 UBAP1 DMPK FDXACB1 U2AF1L4 ZNF521 CAMKV FOXH1 KCNE1 SPOPL FAM217A YBEY EP300 ZNF100 PDHX LMLN MED16 ZNF177 ZNF254 PGAP6 PWP1 PPP4C ALDOA KNDC1 THOP1 PMCH UPK1A PADI2 SERINC5 ARSG PARVA ZNF43 HSF1 GRSF1 TAOK2 SMCR8 SRRM3 ZNF587B H2AC16 WFDC2 ANO9 KCNRG MCM3AP GRIN3B N4BP1 ASAH2 ZNF540 LSM5 PPP1R36 MPST KCNG2 CPNE3 ZNF607 ANKHD1-EIF4EBP3 ABCA2 PCDHA10 SHROOM3 HEXB COL6A1 FAR1 ZNF547 MDH2 PLPP7 PPCS RIPOR1 ZNF419 MAPK12 SPATA6 ZBTB45 ANKRD11 ADCK2 COX8A INSIG1 INTS12 PHC1 SF3B2 TBC1D22A SLC26A1 RAB40C PDE6G PCCA MAGI2 CFAP69 ARC NIPSNAP2 SRPRA SRP14 MMP15 ZNF850 EXOSC4 CPLX1 ZNF600 POLE3 TXNRD3 CD8B ZNF407 ZNF45 SLC25A19 CHADL SURF2 RBM42 PLXNC1 EXOC3 KCNQ2 PUF60 DYNC2I1 NMRAL1 ZNF215 ZNF286A ZFP14 ZFP57 KCNMA1 CHPF SMARCB1 L3MBTL2 ADSS1 VPREB3 STKLD1 CENPE MC1R KPNB1 SDHA DOC2B ZNF71 MAFB ERG AMZ2 ZNF878 PHOSPHO1 ZNF132 MOB1B ZNF69 SIPA1L3 TTLL3 RHOT1 STX1B MORC2 HCN2 OR8S1 BRD1 IQCE KRTCAP2 ZNF140 NFKB1 ZNF233 FAM8A1 LMNB2 ZAP70 VWA2 CEP112 PTPRN2 GGA3 ZNF568 GNG13 SGSH QTGAL PJVK AXIN1 SART1 ARHGAP39 PGBD1 ENDOV WASHC3 GYS1 MECR CDH1 FAM169A TRIM28 ZNF416 NUDT2 HMGXB3 ZNF585B ZNF879 WFIKKN1 CISD2 MYLK3 ZNF700 RELN GTF3C4 UQCRHL SUN1 MED22 LAMP3 KIF15 ANP32D CPQ TUSC3 MIF4GD DRC3 ZNF530 IGFLR1 ZNF98 PGBD5 POR ABHD4 RIN3 GDPD3 ZNF552 ATP4B ZNF8 SLC9B2 TMCO4 KCNK12 TUBA3D ZFP41 STEAP1B ASL SCN2B GDPD1 FBXL12 TRAF2 GPC1 DNAJA4 DOC2A BRSK2 ZNF10 PARP1 TACSTD2 PRSS1 TRABD RPUSD3 SLC29A3 CARD14 FAM120B ZNF696 PTN EIPR1 FANCA MMP11 NDUFS6 SNX8 CYP2A7 ADAMTS16 PCDHA4 SPEN SPECC1 TBX20 EHMT1 XPC PRPF6 ZNF501 PPFIBP2 FGFR2 CWH43 B4GALT1 NME4 PCDHA3 ZNF432 PRDM4 SLC16A3 DAPK1 GAS6 ZBTB41 TMEM198 ZNF786 EPHA6 KDM5B SPTBN4 RBM6 PRKRA ICOSLG TGM4 TSC2 GTF2IRD1 DNAJC4 ZNF468 ATP9A SLC12A5 ZNF433 DYNLT2 YARS1 SUMF2 MAD1L1 SURF1 TRAIP ZNF875 TIRAP H1-5 PLA2G4B ARHGAP22 NCOA7 RSF1 METTL2B KCNQ3 CRYGD ZNF257 NUDT1 PPFIA2 RNASET2 MAPKBP1 GREB1 LHB ZNF615 SDHB C18orf63 UTS2R C11orf68 HBEGF ECEL1 GMPPB SLC9B1 SRSF4 NEGR1 IDI2 SLC5A9 GPR176 DRC4 SHMT1 USP14 WDR1 SSU72 HAUS5 PTGR3 DERL3 NOA1 C19orf18 SPATA33 ZNF837 ACO2 ENPP7 COL5A3 ARHGAP33 ZNF793 LAYN PAFAH1B1 NQO2 STX4 GARIN1A KIF7 ZNF559-ZNF177 H3C11 GPR61 PPP1R13L CHCHD10 ZNF112 TOLLIP GNAI3 UBE3C BLVRA ZNF221 SLC5A10 PTGDS ZNF787 ATP8A1 ALKBH5 ZNF345 COX5B PDIA2 ZNF573 ZNF567 LSM3 LRRC61 RNF213 PRAM1 P2RX2 BAIAP2L2 PACS1 ZNF646 SPATA21 KLRD1 LYLDT1 ZNF324 LOXL2 SLC9A3 TUBGCP3 ZNF485 DMWD CHCHD4 FAM185A EXOC2 SRA1 RHOU MRM2 THAP5 SERINC1 TBC1D10B SMG8 SETD1A SFTPD ZNF814 MOG CERS3 ZNF559 THRB ATP6V1C2 ASB1 CYP2D7 LDAH XRCC6 SORCS2 ZNF714 MYO15A YIF1A SREBF1 KRT8 PYROXD1 ZNF7 CRYBG2 KRTAP5-10 CYB5R2 VAMP8 ADAMTS13 SGCB MAF1 ZNF789 HPSE2 ERCC2 TMEM219 ZDHHC19 PIBF1 REST CTCF TIGD7 TRAPPC12 UBE2D3 M6PR GPAA1 TSGA10IP OR6A2 ZNF93 STARD3NL ZNF648 ZC3HAV1 ALG9 AIMP2 COX19 MKKS ASCL4 EGFR PTPRU WDR87 SPATA2L RPUSD2 RIF1 KCNJ15 ZNF761 RAB1B ZNF512B C1orf52 GPC6 ALDH1L1 ZNF493 CCT6A PSENEN CSMD1 KIFC2 ZBED4 PXDC1 TRPC1 CHCHD6 ZNF165 TMEM185B FGF22 ITGB2 VAMP5 GSDMD ZNF536 KCNAB2 RFWD3 MYEOV ZNF772 ASPM DIP2C ZNF525 ZDHHC8 CARMIL2 FBXO3 ADRA1A ZNF668 XRCC5 SPMIP6 ZNF85 SHARPIN OR2AG2 ZIK1 PSMF1 ZNF699 PDCD2 KLHDC4 ZNF829 BOP1 NAALAD2 KLF11 NFATC1 VN1R1 NECAP2 ZNF732 CYP3A5 MTX1 PCNT RBM44 DRC9 RANBP1 MYBBP1A MUC5B ZFP90 IQCH GPAT4 OR2B6 MEGF6 INO80E NPLOC4 RCOR2 SLC9D1 ZNF90 SELENOO PACS2 ARID4B ZNF765 ZNF35 ZKSCAN3 S100PBP LRRC66 PRR35 ZNF135 NKAPL OXSM ZNF446 OBSL1 ZNF595 RAB6D DNM3 AAGAB RBM34 STK17A CDH4 ZNF404 AHRR TMEM42 CYS1 CRKL TRIL NDUFS8 ADAMTS15 GRM6 GRINA BCL6B INSIG2 SEMG1 LILRB2 GTPBP10 ZKSCAN4 CDHR4 HSPA2 ZNF414 IP6K1 ACVRL1 SLC33A2 PPP1R14B LIN37 EFNA1 MLC1 PI3 RANBP17 GRIN2A ZNF83 CREB5 DCPS ROPN1B ROR2 COL5A1 TOM1L1 PHF1 BTBD6 ACTR3C AKT1 PCGF3 ZC2HC1A TFDP1 LMF1 KRABD5 KRT72 UGCG CDHR3 GPT TUBGCP2 VPS35 ZNF394 SLC60A1 HNRNPA1L2 TPO ZNF554 TMEM40 TNF SPATC1 WWP1 TNS4 LMAN2 KIF11 VCAM1 WDR90 CFAP68 MMP9 CSN1S1 SCRIB INAVA CCDC127 BAD SLC26A2 TMEM54 PHC2 FLRT1 KAZN TOM1L2 TBCE ADNP2 MAPRE1 RAB6A NEB ZNF613 GSTCD ZNF266 SH3RF3 AGRP ECI2 ALG12 ZNF713 INPP5A ZBTB25 HSBP1L1 TCF20 SPATA18 MAT2B TUBB3 PRSS53 C20orf204 HSF2 VIPR2 DYSF SERTAD1 NAGA DDX31 PIGQ MZF1 SH3TC1 KRTAP5-8 FES TM2D3 SAMD10 SLC2A9 RASA3 TNK2 ZSCAN1 PLCB3 H3C12 EME2 CLTCL1 SHISA3 MACROD1 ZNF430 FURIN ZNF614 CTRB1 CD59 CCDC134 PLEKHG4B SCD MARK2 ZNF431 RCOR1 CHCHD2 UBE2N NKX2-3 ABLIM2 MICALL2 SKA2 ZNF440 TUG1 TIMM13 HPS3 THBS3 GFM2 ZNF33A ZNF500 NUDCD2 VKORC1 HGH1 FAAP20 FOXA3 ADGRB1 CD2BP2 CLMP SIVA1 PDE11A C16orf89 BRF1 ZNF282 ZNF773 TMEM240 DUSP8 INO80 EPB41L5 ZNF17 CDH2 LAT2 PDXK BAHD1 DCLRE1C WDR37 FAM234A LSS SURF6 ZNF443 KIAA1143 ESPNL ACD ZNF649 KIF27 MTHFD1 ADAP2 TBP UBA7 C6orf120 DAD1 HGS CORO7 SMARCD3 SOX8 UBXN11 CACNA1S MAPK3 TSPAN10 H2AC17 ZNF441 DPY19L1 CEP97 ABTB2 ZZZ3 ELF2 DNAJB9 ZNF682 NGLY1 COX6B1 ATP13A2 PBLD NTHL1 AKAP10 CSF1R SNED1 PDCD6 TAMALIN MGA SYMPK MMUT ZNF354C TSPYL5 SERPIND1 KCNS1 PANX2 BCAS4 GMEB2 ZNF585A SLC8A3 GPR162 SLC50A1 DPEP1 NAPRT OPLAH FBXL19 FBXO46 EIF2AK4 ZNF34 CYRIA SLC27A5 PPP1R16A SINHCAF RPUSD1 NOCT ZNF25 SLC2A1 LDLRAP1 MLF1 CSDC2 KIF24 ZNF726 MSH2 CHLSN KDM4B NR4A1 RDH13 H4C13 AKAP5 PHKG1 CFHR3 ZNF676 ALDH3B1 RPN1 POLR3H MAFF DBNDD1 ZNF417 GKAP1 ADAM32 FBXL13 CCDC30 ATAD5 FOXRED1 ZNF517 TSNARE1 FOSL1 TMEM132B LRRC14 ZNF268 HSPB2 ZNF584 NPNT CCDC93 KIF14 RASGRF2 ZSCAN20 ALG1 ZNF775 KLRG1 MON1A TRH PARP10 TEKT4 ZNF347 ARLN ABCC4 ZNF146 RASGEF1B CRLS1 ZNF283 RERE GP6 SLC12A7 DGCR8 TIGD5 MCRIP2 PRDM5 GRK1 LCN12 ITPR3 ZSCAN16 SLC41A3 VNN2 GAK ZFP28 IDE UBE2I ZNF569 DGKQ DAGLB DNAJC13 REPIN1 CORO1A DNAAF5 JPH3 CYP4V2 MAPK8IP3 ZFP2 TIGD6 BACH2 SENP7 WDR18 STXBP4 STEAP1 ZNF577 SPEF2 ZDHHC1 HIRIP3 DDO ZNF527 TEFM ACP1 GGCX IRF8 GFOD2 DECR2 ARPC4 F11 ZNF683 F13B ADCY9 SLC39A3 COL18A1 TBC1D9

Column: ncomms7326-s3.xlsx-trans-eQTLs-Gene
Genes (1117): DLG1 SYNE1 MED8 MT1E ELOVL7 CCT3 SCAPER RNF19A PXT1 NFATC1 GALNTL6 BHLHA15 SARAF GDF7 CAPN1 DTWD1 ATAD3B STRN3 PCDHGB6 SRP9 STK17B PC BRI3 CALU FLRT2 SLAMF1 SECTM1 KRT17 SNTB1 HNRNPF MORN3 WDR91 SH3RF2 NABP2 CDS1 RBBP4 TYMP PCNX2 SLC35A3 HSD17B7 AGAP3 BAG2 PRRG2 MEX3C CLIC6 SOX30 ANKRD17 EXOSC4 MAT2B ELAVL3 ETFA KMT2A STEAP1 STARD3 LAMB4 ABCF2 SLC19A1 SVIL ADCK2 HMGXB4 TGFBRAP1 IGDCC3 SRCAP PCDHGB2 ASH1L TAGLN SYDE1 SUZ12 MPI MAP3K14 AP4S1 ZNF74 BLCAP CASP2 WIF1 SETD1A ZNF154 RASSF8 SESN3 CATSPER4 STX18 POLH GOLGA4 JOSD1 EIF2AK2 ALG6 SNAI2 BTN2A1 RAP1A RETREG3 KIF13A AP1S1 LYRM4 SRPK2 TMEM86A GMDS KLHL12 BACH1 TNPO1 LMCD1 UVSSA NEURL1 TBX19 ALDOA OR8S1 STAT5B CCDC14 PRDX2 PIM1 TARBP1 PRKAB2 MTRES1 AGPAT3 WBP11 DIP2C SHANK1 JUND GPC1 TENM2 DPYSL2 FBXO34 CRELD2 ZSCAN25 PARVG GEMIN5 NUP160 AURKA LYG1 CKAP2 DGAT1 BCAS4 BICRA PHF1 MAD1L1 CFD ZBTB4 MFSD2A RUNDC3A CDH5 BRPF3 REEP3 AFF4 ZNF613 NFKBIB STRADB PCDHGA4 ANO10 HRC CHFR BMP4 FOXJ1 SYT15 ANO8 PHRF1 SLC25A24 BMP2K CD47 ZNF181 CAMKK1 FIP1L1 DYNLRB1 IPO13 RARB TWSG1 CCDC59 KCNH3 ARID3A ELMOD2 TP53I11 TMEM106C TDRKH PCDHGA6 MAPK8IP1 TMEM230 PTPN4 UBTF MEGF8 ZNF397 CHID1 PCDHGA3 PTGES2 PFDN1 DHRS13 SGSH KANK4 SERINC4 TYW1B RBCK1 NF1 ACSL1 PIP4K2A CSNK1D ANKRD13B NCOR2 HHAT IL4R LENG8 STING1 DCTPP1 TYRO3 CRYZL1 TRIM71 VSIG10 RPUSD2 ZNF841 HAAO SFXN5 CBFA2T2 DNAJC10 TRMT10C PDPK1 IER3 LMO1 ERBB4 PLCD4 NAMPT MYCBP2 DPP4 TRMT2A ENPEP ACRV1 LHX4 KCNC3 EML4 PCDHGA5 PEDS1 BUD31 TSACC RHEBL1 TSHZ1 MIDN ATG7 RBM6 COBL PHF13 FMNL2 WDR27 MSX1 SCOC BAIAP2L1 REV3L NEGR1 CERT1 TCEA3 ARC MPL IRX2 MFSD11 PDE4DIP ADM5 TRPM2 MYO19 MSLN DPP6 SH3BP5 ZNF473 RIC3 ARID1B ARAP3 TRAF2 ZNF697 SKA3 ATG12 DGKI FUT8 ZNF488 FTL PCDH9 LRP4 COX17 CNOT6 MAST1 AGPAT2 ADM ABTB1 UAP1 DCUN1D1 C12orf75 RPRD1B SGK3 RAC1 PDE4C STON1 TXNDC12 ARL2BP CDC42BPG TOM1L1 SFXN4 ACRBP FAM111A S100A5 DLEC1 FBXO42 SNX1 C16orf86 LEKR1 SLC35F5 RAB1B SORCS2 NIP7 PSPH B3GAT1 LRRC61 RUMY2 ING5 WDFY3 ERCC6 PRSS3 AGA ACTA2 EPC1 WIPI2 FBXO45 ZNF721 RTKN2 MOCS2 ANKRD11 ASPSCR1 CETP ANKRD33B STAU1 PTGFR CDC25B FGF8 SQOR GPATCH3 CACNA1E CPAMD8 CD70 PTPRN2 SLC26A11 EBF1 GPSM1 HUNK DDX5 CCDC138 RTF1 RNF181 PABPC1L ABTB2 SLC6A15 RXRA TBL3 ZNF706 ETS1 INTS6 KCNJ10 CSPG5 OR13A1 LIG4 LARP1B NOP53 COX4I1 MICALL2 RNF125 H4C8 ANXA4 PDCD5 BUB1B RPP38 PCGF1 PLEKHH1 GNG4 GRID1 KLF2 CD300LB PMEPA1 EDF1 CDR2L SERINC5 PEX5 XPO5 OBSL1 PLEKHA1 EMC10 FRG1 VCL PDCD6 TMEM39B OLFM2 WASHC2C ARF1 EXT1 CRAMP1 SLF1 SH2D5 DOCK3 CREM NDUFV1 SMURF2 RPP25 BANP VNN2 MTHFD2 PCDH15 DNASE2 C7orf25 HACL1 DHCR24 NXPH4 LOC728392 EPHB1 RAD54B ZNF664 TNXB TRAK2 CD81 SLC25A17 IKZF1 FAM227B PCDHGB3 GUCY1A2 TXNIP USP32 DUOXA1 BRMS1 ZNF483 FBXO44 H2AC25 MYBL1 SH3BP1 SLC35D1 GPATCH2L TSPAN31 TRIM28 THY1 TMEM71 R3HCC1 KISS1R GPALPP1 GABARAP LIN9 FAS ZFTA ZNHIT3 RNASET2 BCL11A HLA-DOA TAF8 STK40 SNCAIP GRM8 SHISA3 TDP1 PCDHGA2 FBF1 SYNE2 HNRNPAB ANO2 STIM1 RAI1 FAM114A2 GNA12 CALR METTL25 SAMD11 ATP8B3 DLGAP4 KRTAP4-12 DCST1 PRDX1 SKAP1 EHBP1 NEDD4L SLC9C1 RALGDS FBXW4 PABPC1 ANXA7 UBL5 ONECUT2 TTC31 TMEM182 MRNIP MMP28 MAEA ALCAM N4BP3 FLT3 TRIM35 ANKRD9 LZTS2 TOMM22 GUSB ITSN1 MPPE1 ZDHHC23 F3 RTN4R LYRM2 BRSK2 FHIP1B FAM184A ADAMTS8 MYH14 TDG FRAT1 MYO10 ABHD3 MYL2 NUCKS1 BAIAP2 MFAP3 YIPF2 NFASC MON1B ERI3 CAMK2G EPB41 MGAT5B ZNF367 HOMER1 CDK13 RND2 NELFE ADAMTSL5 HOXB7 FAM117A DMXL1 AKAP9 GABPA RAC2 EIF4B BOP1 IL6R ME2 MEIS2 GPR157 SPTLC2 BLK PCDHGA10 PCDHGA1 ACOX3 NOM1 GPR150 CCDC68 DGCR2 CEP170 DENND2B VPS9D1 ADAMTS20 SLC22A15 PCMTD1 ADAM15 TTK LATS2 PCDHGB7 CACNA2D2 DNAJC3 CCDC12 PRR3 BRF1 ROR1 C3orf70 KIF1A EGLN2 GORASP2 SHF ZNF836 ADGRB1 PPP1R9B RCOR1 SYTL3 SMOC2 ATAD3A CD8B CD40 CD63 PTPRU EMSY GLRX3 PLLP CLCN6 CAPSL HOXB3 FBXL4 SDK1 NRP1 SHD RCOR2 TLE6 HCN1 VPS37C AGO2 PCDHGB5 ZFP62 C1S FBXO22 NSMAF MBOAT2 ATG4D DYNLT1 RPTOR UPF3A SND1 CHST1 SRF RRAS2 PABPC3 ZFPM1 ANKHD1 NRXN2 PHIP YBX1 LGALS9B CLSTN1 MTCL3 TBCC GPC2 CCDC71 PKN1 THAP12 DENND5A USP42 PIGW ATP6V1C1 JUN ADPRHL1 TTLL3 ENKD1 TTC14 DUSP15 ACOT13 MTHFR CHUK KIF2A STK35 ENTPD6 DYNC2H1 SH3PXD2A PUF60 GIPC2 LRATD2 TXNRD1 GRSF1 UBE2G2 CASP7 DCK ZMIZ1 ADAP1 IFT140 EXOC7 DNAJC5 IGF1R ODAD2 MYO1C NOC2L TWIST1 RUNX1 MPRIP COX7C ERO1A STX1A PPP2R5C TMOD3 LSM2 FAM20B SDAD1 RUNX3 ELOA ZDHHC18 MAPRE3 QPRT VDAC2 RANBP1 SLC6A9 EIF4G3 PODNL1 USP2 MAML2 CAMTA1 ACBD5 PRDM8 ABRAXAS1 NXN PRKCZ BTBD6 PRPF40B PI4KB TLX1 DDX41 EFCC1 ZNF274 SMIM29 LMF1 TBX6 OTUD7B PCDHGB1 GOLPH3 PURB NEURL4 ZNF268 THBS1 ZDHHC20 MARCHF9 CCDC136 MAPK1 DUSP1 AHR NEURL3 RASGRP2 TTC7B NFKBIL1 PDIA3 AHRR PCGF3 TMEM41A BRCA1 MTG1 PLA2G6 PTCH2 TSLIG1 RYR1 NMRAL1 BST1 HMGA1 COIL SLC29A4 SIGIRR APEH DDX59 ELF2 INPP5A PSMD8 GALNT10 PACSIN3 PTPRG PRMT1 TMED4 SDHA PRDX6 ATP5PF TMEM139 FCGRT CLTCL1 LPCAT1 CDC20B SCARB1 GTF2H4 CACNA1D LYPD5 RBSN CFAP184 VPS13D CCDC122 NFIB ESPN HSPD1 PGLS KCNMB3 TANC1 ACVR1C PLCG2 SCUBE2 ZNF821 CCSER1 CCDC102A TCEA2 RGS3 RASD1 SMARCAL1 ARRDC2 SLC38A3 RUFY4 TUBA1B TLR5 TUBG1 CENPU RNF39 IL33R CMTR2 AAAS PLCE1 PABPC4 C6orf136 DGKD CALCRL HDAC2 TMEM220 PIK3CD KCNK4 UNKL HNRNPA1 GNL1 MYO1F WDR82 RNF141 NMRK1 KDM2B GARIN5A PGLYRP2 PIP5KL1 PRKCQ MACF1 H2BC9 TMED2 PLCD1 EMC8 GIMAP8 TTBK1 FRS3 MIF4GD NPFF PHF21A TBC1D13 TEX2 DMTN ZNF43 OSBPL7 SMIM14 SLC35F3 NUP50 TIRAP BRF2 IMPDH1 SMAD6 SEC14L1 SNX14 FECH KIF26B CLPTM1 SOX12 CBX2 TMEM91 NCKAP5 CBX3 GDAP1L1 SIRT2 SIN3A NOCT ZNF212 BOD1 ACTR3C FAM81B SPHK1 LDHD COL26A1 NDUFA3 ATP6V0D1 CHN1 CBX4 RSRC2 CLMB TBCD MAP2K1 PHKB LMTK1 HNRNPA2B1 ECE2 SEMA4C EYS CD55 PHLDA2 ABHD13 FICD MED28 H2BC26 MGMT EIF2S1 SPG11 IFI30 CFAP65 MORF4L1 FAM110A NRG2 KCNE1 RIC8A LAMC2 TMEM131L POLK RANBP6 MSI1 NHSL1 PRRT3 TAS1R2 YTHDF2 KSR2 LMAN2 MEF2A ATP6V1G2 RASSF1 EPHX1 NUBP1 FOXP1 ZSWIM6 WDR53 CAPN15 FAM120AOS NBEAL2 LOXL3 MAPKAPK5 TRUB2 JAZF1 IMPA2 AHCY NCAPH CUX1 SLC25A20 ULK4 MESD SUDS3 BET1L KLF3 CCDC110 IRAK1BP1 IQSEC1 PSMB3 ZNF549 FAM163A ISY1 EIF4EBP1 LYPLAL1 BIN3 ATXN1 UBE2V2 MAEL SMPD3 MCL1 TM7SF2 ROR2 TRIM8 ST3GAL1 ATG4C UBR4 C11orf24 TRIM39 FUOM GOLGA7 KCNK9 CORIN CYP1A1 RERE ALAS1 S100A4 LSM14A RNF19B FBXW8 CCDC33 RBP7 GDPD1 SRRT C3AR1 GGA3 SORL1 ZNF512 INPP5K BACE1 ATP6V1D UBE2Q1 NKTR RNF34 SLC1A4 PGCKA1 AKT1 BRWD1 SYF2 TMEM42 NUP58 SLC44A3 DGCR6 CLSTN2 JMJD6 RNF167 SLC25A11 HEBP1 MIOS FIBCD1 ZNF764 DCAF5 MYL11 CPNE7 PRDM6 FBXW10B GSC2 GATAD2B CDK4 MCF2L TSEN2 ATP6V0B CDH24 TRIO MCM7 PCDHGA8 KNTC1 LMX1B TTLL1 ASRGL1 GYPC DUSP22 SEMA3G FZD1 MDC1 TMEM205 CCDC159 TTLL7 GRINA MEAK7 EPN2 IGHMBP2 PHAX TAF1A CCDC144A DVL1 SLC45A1 CFAP97D1 FAM120B RCBTB1 STYXL1 NOC4L LRRFIP1 ZNF551 FAM131B SLC25A15 PRPF8 GABBR1 DDAH2 AOC2 ZNF343 ZNF395 ZHX2 COL11A2 DNMT3A LASP1 KLHDC2 MAP2K2 HLA-E PLEKHG4 DSTYK PRDM16 QTGAL ALPP WDR47 CDH3 ENPP1 ZCCHC24 LMAN1 LRG1 KRABD5 TRNT1 DCBLD2 MANEAL STIM2 KLF1 ZNF429 HDHD5 DCAF10 ELK3 CTXN1 TPD52 ZNF251 SLC39A11 ZNF426 SACM1L FGFR1 KLHL17 CSNK1G3 FBXO15 MMEL1 ZBTB22 SH3GLB2 LAP3 HIC1 MSRA EMILIN3 APRT SOX18 NAXE USP46 HDAC4 KCNH4 PPIB CNN2 PIERCE1 TPM4 DOCK4 SYT1 FHL2 IRF2 GNAS PCDHGA7 ZNF444 GANAB PDZD8 ALG12 MYPOP CENPA CYTH3 PIGG ZNF814 CBS CKAP4 TRMT61B SP2 HEATR1 PPRC1 HSPE1 ARMC10 PAIP2B HK1 CCRL2 PSMD7 SEPTIN4 GPX3 DGCR6L THUMPD1 MAST4 ZMAT3 YWHAQ MRPL57 OCEL1 PMPCB WDR77 PSME3 GPR4 CDK19 HACE1 PCDHGB4

Column: ncomms7326-s6.xlsx-Sheet1-Gene_annotations
Caption: Supplementary Dataset 5Distal associations between rs12933229 and methylation at 21 CpG sites. The table includes mean methylation values stratified by genotype and association with expression of annotated genes in CD4 and CD8 cells
Genes (18): IQSEC1 SLC35A3 MICALL2 MRNIP BTBD6 ALCAM GPC2 BRF1 CDC20B STARD3 UNKL ELMOD2 MAP3K14 AGA BAIAP2L1 SLC39A11 CD81 STK40

Column: ncomms7326-s4.xlsx-EpigeneticRegulatorsAllListsInR-GENE
Caption: Supplementary Dataset 3List of 190 genes involved in epigenetic processes. Counts refer to the number of genes in the LD-defined neighborhood of SNPs involved in distal SNP-CpG associations
Genes (189): ZMYND8 HDAC5 PRDM12 MTA2 HDAC2 BPTF KDM2B PADI4 PHF5A PRMT7 PHF3 USP21 BRD8 PHF13 TRDMT1 HDAC1 ESCO1 PRMT3 RING1 CBX7 WDR11 CBX6 USP22 NCOA1 BAZ1B CHD8 RNF2 PCGF1 PRDM13 PRMT2 KAT5 HAT1 PRDM14 ING4 KDM4A TRIM27 PCGF2 SETD1B PRMT6 PCGF3 NAB2 KAT7 KAT8 EP300 DZIP3 HDAC9 NEK6 CDY1 PCGF6 CTBP1 NSD1 CTBP2 CHD6 PRDM6 BMI1 PAK1 PHF21B PHF7 PRDM11 SETD5 CBX1 ING2 CHD1 MBD3 HINFP NSD3 HDAC11 EHMT2 PBRM1 BRD3 PRDM4 PRDM5 SIRT2 KMT2B AURKC SMARCA4 CHD5 PRDM16 SETD1A PRDM10 KMT5A ING1 BRD1 HDAC10 RNF20 EZH1 KAT2A NCOA6 MBD2 KDM3A DNMT3A DNMT3B MYSM1 BAZ2A PRDM2 KMT2A SETD4 KDM4C CHD3 PRDM15 EED SRCAP BRD4 CHD4 BRPF3 SMARCA2 SUZ12 BRWD1 KAT2B CTCF CREBBP KMT2E KDM2A HDAC3 AURKA CBX4 TAF1L UBE2B CHD7 CBX5 EHMT1 GTF3C4 CHD9 BRD7 CARM1 BRDT PRDM9 HDAC4 KAT6A CBX3 INO80 PHF2 DOT1L BRD2 RPS6KA5 SUV39H1 NSD2 ASXL1 ATF2 CDYL2 KAT6B KMT2C PRMT5 MBD4 PHF1 CBX8 SETDB2 PRMT1 BRPF1 SIRT1 ING3 PRMT8 MECOM KDM6B EZH2 AURKB HDAC7 USP16 KDM5B SPEN KMT5C PHF21A SUV39H2 PRDM8 DNMT1 ESCO2 ING5 SMYD3 NCOA3 PCGF5 BAZ2B ARID1A MBD1 ASH1L CIITA KDM1A PRDM7 PHC2 PRDM1 CHD2 KMT2D SETD3 SETD6 SETD7 PHC1 MTA1 SETDB1 BAZ1A SETD2

Column: ncomms7326-s5.xlsx-AID_meSNP-Gene_annotations
Caption: Supplementary Dataset 4SNPs involved in autoimmune diseases. Counts refer to the number of SNPs involved in proximal SNP-CpG associations and distal (trans) SNP-CpG associations
Genes (139): SMIM3 SBK1 ZFP90 PAN2 SLC44A2 TRAF3IP2 KIF21B NDFIP1 SKAP2 IPMK TBKBP1 AGBL2 LCE3D CHFR NEURL3 STX4 ADCY3 RIT1 ABCB9 CCR5 SLC9A3 CEP43 PLCL1 IL27 PNKD CCR2 ANKRD52 GPR31 UBAC2 AHI1 PTGIR TPPP IL6R SH2B3 TUFM QTRT1 ILRUN PRSS36 TRAF3 ULK3 ATXN2L RXRA LPP ILF3 KCP GNA12 NPEPPS BLK RNASET2 JAZF1 RPS6KA2 ADAMTSL5 KASH5 THADA COMMD7 CAMK2G RUNX3 BACH2 HDAC7 PTPRJ ORMDL3 IRGM ASCC2 DNM2 SLC2A4RG UBE2L3 ZMIZ1 EDN3 ALAS1 TMEM230 MMEL1 LNPEP CCR3 ZNF831 ITGAM BLTP3A CPEB4 RASGRP1 LCE3A EFR3B FBXO34 TEAD2 CREM ZFP36L1 POLI CCL2 SBNO2 SLC34A1 CISD1 ZFP91 SPNS1 SPRED2 EXOC2 APEH IRF5 TNFRSF25 MACIR STX1B GSDMB RGS14 CENPW PTGER4 GNG8 NUPR1 CTSZ BSN RFTN2 NKX2-3 CTSH ZC2HC1A INAVA IL33R MORF4L1 TMBIM1 GPX1 MAEL MERTK POU2AF1 PPM1F BOLL PITPNM2 PLEKHG5 ZPBP2 FOSL2 CTF1 SULT1A1 IL6ST ERBB3 ADAM30 DACT3 RGS1 LRG1 GPX4 HSD3B7 CLEC16A NFKB1 PARK7 CCDC85B ITLN1
